Source: Rummagene, which extracts columns of genes from supplementary tables. Genes are given as human symbols even where the study used another organism, and not in the table's order.

Genes (36): AP1G1 APPBP2 C9orf40 CAMK2D CCDC167 CIAO2A CLIP4 COA6 DENND11 DYNLRB1 EFNA3 EIF3I ELL3 KAT7 KIAA1671 MRPL15 MRPL18 MRPL51 PATJ PCLAF PCNA PRC1 PRKAR1A RPL30 RPL39L SECISBP2L SLC6A6 SLK SMPDL3A TEAD2 TGFBR2 TOMM5 TRMT112 TRMT6 UNG VPS72
Column: ijbsv18p4984s2.xlsx-Table_S1-Table_S1_Differential_methylation-driven_genes; ijbsv18p4984s2.xlsx-Table_S2-Table_S2_Univariate_cox_regression_and_log-rank_test_analysis_of_methylation-driven_genes
Caption: Supplementary tables  Click here for additional data file

Genes (31): ADAMTS12 ANK2 APOB CDH10 COL11A1 CSMD1 CSMD3 FAT3 FLG KEAP1 KRAS LRP1B LRRC7 MUC16 MUC17 NAV3 PAPPA2 PCDH15 PCLO PTPRD RP1L1 RYR2 RYR3 SI SPTA1 TP53 TTN USH2A XIRP2 ZFHX4 ZNF536
Column: ijbsv18p4984s2.xlsx-Tabel_S5-Table_S5_Analysis_of_mutant_gene_correlation
Caption: Supplementary tables  Click here for additional data file

Paper: PMC9379404
